Paper: PMC6824719
Gene lists read by software from the paper's tables and supplementary files (Rummagene). Names were converted to human gene symbols, whatever the organism studied; row order is not kept.

Column: v1.xml-Table_25_1-Gene
Genes (7): ABHD2, ADAP1, CX3CL1, LRCH4, LRTM1, NPEPL1, PCIF1
